Paper: PMC6402526 (part 1 of 2)
Gene lists read by software from the paper's tables and supplementary files (Rummagene). Names were converted to human gene symbols, whatever the organism studied; row order is not kept.

Column: aging-11-101823-s010.xlsx-down_in_AP-Unnamed_8
Caption: in white males (Figure 4A,B; Supplementary Table 6, Supplementary Table 7, Supplementary Table 8, **Supplementary Table 9**)
Genes (686): COL1A2, DDR1, CD180, MED19, PPAN-P2RY11, SPRR2F, IP6K2, C6orf118, MT1H, OR2T1, CRHR2, WEE1, NPAP1, SMC4, GP1BA, ZDHHC8, TAF5L, KRT6B, CPSF1, KLK13, ZNF75D, DSN1, MPP4, PEX6, TWIST2, NFATC4, ARHGEF7, TSC22D4, SYNRG, SSX2, TMEM220, DNAJC14, SLC18A3, SSBP4, KCNIP4, KCNMB2, MGAT5B, PPP4R1, GMNN, TELO2, SLC8A3, KRTAP10-9, ZNF557, PTPN6, CHADL, DPH5, TXNRD1, SLC12A4, KLHL5, ATP1B3, FBXO2, FKBPL, LILRB4, MGAT4B, CACNB4, SLC75A1, OR51E1, FAM43A, DPYSL3, BACE1, CRELD1, CALCR, PRKCSH, SYT8, DNAJB5, OGFOD2, PSMD12, CD6, ARHGAP23, HAAO, RAB34, HEPACAM2, NKX2-1, NAF1, MAGEA6, ST13, UBA3, NEU4, TBC1D3C, SIX1, ZGPAT, RASL12, NRL, IMPG2, PTF1A, AGAP3, FOXK1, DDOST, MANEAL, SIRPB1, PGD, TACC2, KIAA0319L, AIPL1, LGALS4, ATP10B, GRIK2, SHC1, HBZ, TMEM134, NRBP1, SCARB1, HDHD5, IL17RE, PCSK1N, FANCC, CCDC190, EIF4ENIF1, STK11IP, BYSL, MICALL1, SOCS5, FABP6, MBD3L1, ZSCAN30, FBXL14, IQCJ, SMCO4, SAE1, AFAP1L2, XPO4, SYNGR3, UBA5, ZNF628, VWA3B, RAD51AP2, SH3KBP1, ENAH, KRTAP10-12, HLA-C, CMTM5, RARA, NABP2, PNPLA6, GLYR1, SLC1A7, DAZAP2, ALG13, AFG1L, LRRC10, IGSF1, TMEM121B, KLHL25, DRD4, EPS15L1, MTO1, HRC, RHOBTB1, CSH1, B3GNT4, AIF1, PLPP7, TMEM150C, MYOG, SPDYE5, BLTP1, ZNF319, DYRK3, SH3BGR, KRTAP10-8, KRT4, SNCAIP, SYN1, ZC3H13, ABHD14B, IL1RAP, ATP6V0A1, PLEKHA8, ACVR1C, SHOX, MGAT5, PUDP, NUP188, JUP, RNF146, MINDY1, LIMCH1, IL17C, BRCA1, SLC2A11, NOMO3, BTC, ABAT, CIZ1, GALNT8, ST14, XAGE2, ATP1A4, FN1, SPECC1, POU2F2, RBFOX2, MC5R, RIMBP3C, ZNF367, ETS2, RFTN2, SCP2, TNNT3, S100A2, ACLY, TP53TG3B, FAT2, SPN, REPS2, NANOG, NFIA, SYT4, CYP2W1, ENTREP3, ADAM17, TMC7, MEF2C, SMR3B, NHLH1, FAM3A, FUBP3, SPATA31E1, TMEFF1, CALD1, SEC14L2, FOXP4, KIF21B, MFAP2, NUP58, ZNF485, OR14C36, NOS1AP, SLC26A6, MBNL1, CBFA2T2, SLC25A39, FOLH1, SRPK3, NPY, GTPBP3, FOXN4, KCNMB3, ZNF415, LCE3D, LHX1, SORBS2, FXYD4, RANGAP1, LMNTD1, GHRL, AXIN1, CCT2, FTMT, ARHGEF25, LMBR1L, CASP2, ABI1, BARHL1, RREB1, SCNN1A, BCDIN3D, FAM117A, KCTD10, LSM4, SLC25A45, ZDHHC18, IRF7, TSLIG3B, PCDHAC1, KCTD2, ECD, MICA, ZG16B, TICAM1, MUC4, MYCT1, SCG5, ARRB1, FDCSP, RRP12, RPL7A, RALGPS1, CDC14A, RPS10, PEX19, RFC5, MFSD12, H2AC6, SHROOM1, CCN4, PCDHA10, CD101, DUT, CCNB1IP1, CLEC3B, TSPEAR, DPPA2, STRA6, PTPN5, USP34, MOB3B, RAB6D, FZD7, TEX28, ATG16L1, CEP72, ESM1, VSIG8, PPP1R18, PRDM7, BORCS8-MEF2B, TMEM18, KRTAP2-4, PMFBP1, PRAMEF6, ERC1, POU2F3, KRTAP4-1, RFPL3, PDE9A, RIMS2, SYPL1, DCLRE1B, HOXB6, MAZ, F7, CXorf49, NR1I3, HOPX, PKMYT1, KANSL1, PIP5K1A, DENND1A, TGFB1I1, GLOD4, VIRMA, ANGPTL3, SMO, CTSE, HIRIP3, CREB5, NIT1, LNP1, CD320, PHF21B, HECW1, ATP5MC2, POU5F1, GLIS1, SLC9B1, YARS2, GSPT1, PARL, GPR156, KDM6B, B3GNT9, GNB4, TMEM52B, MR1, SP7, MAP6, DCTN1, MS4A12, ZNF703, SACK1A, GSG1, CCR9, ASGR2, PLEKHN1, LCE1D, SLC13A2, KLKB1, PAX7, GFM1, PLCH2, INTS11, HS6ST2, COL13A1, DMKN, SH2D6, CD300LG, IGFL2, GSDMD, ETS1, BLNK, ATP12A, EGR4, IL17A, TBXA2R, SPATA31A5, ADGRE2, SPRR4, FBXO7, PLPP1, KDM5C, TTLL3, CCDC61, NPM2, PGM2, LMLN, PPP2R1B, ZDHHC3, TMEM17, DAXX, GABRB3, LRRC27, P2RX2, BUB1, TEX15, GIGYF2, NFASC, RGL4, GNPTAB, MARCHF8, SCX, EHD2, BCAR1, CCK, KCTD9, CD84, WBP1L, PRR22, CNBD2, PLD6, APOF, VWA7, PEX10, CAMK2B, UGT2B4, ITPRIPL2, EIF3F, ABI3BP, PPP4R3B, TMEM202, BIN1, MRC1, EPS8L3, FAM3B, FAM86B1, DOLK, SLC12A5, KLK12, FHIP1A, RAP1GAP, SCAMP4, MAGEC1, MTMR2, SC5D, CCDC166, ABHD14A, APBB3, OXSM, PDP1, SLC37A4, SPEM1, TGFB2, PHACTR3, BCL2L10, LRRC14, ADGRG6, SLC6A17, C16orf89, IFFO1, SYN3, DNM1, RMND1, PLOD3, LCAT, RD3, TOP3B, METAP2, LENEP, PTPRA, OR56A1, PRICKLE4, FCAR, XKR5, ADAMTSL5, C1orf122, TMEM38A, JMJD6, MON1A, PGAM5, GPR88, ZNF185, CPNE8, FZR1, ABCC3, NWD1, RHBDD2, CA12, XPC, AIDA, OPRM1, PRDM2, SPRR2E, NODAL, ACOXL, MITF, PML, PAPPA2, KBTBD13, DUSP26, CD200, PIGQ, MXRA7, NFIB, TMEM236, NBEAL2, ADGRG2, SLF1, HTR4, PNPLA1, SLC41A1, C16orf46, CKMT1A, NEIL2, BRD9, TSPY3, DVL2, AMMECR1L, VSIG10, ACO1, HLTF, CCDC27, WDR91, ZNF79, TREML4, ITM2C, KRTAP6-3, SF3A1, PALM3, TCP11, RBM24, GALP, DEFB118, SLC35G3, MRAP2, LTK, CASR, CHST1, MTUS1, TSNARE1, MCF2, MADCAM1, CNOT1, HDAC9, FIP1L1, CADM3, C2orf68, CT45A1, DLST, ARHGAP25, SORBS1, GLRB, TMEM151B, ENSA, CD1E, GSX2, VEGFB, LINGO4, HAGHL, SMAP1, LENG9, CAPN14, KRTAP2-3, MTSS2, DIXDC1, CFHR1, MISP, MLANA, C22orf31, PRDM11, EMP1, GFRA2, NR4A3, KRTAP5-10, CALB2, TRIM7, KRTAP21-1, ALOX15B, SOX12, CELF3, PSMB11, FOXP3, KRTAP6-2, MATCAP2, ACAN, OR8B3, BAZ2A, POM121C, ERMP1, RRP1B, ZBTB22, RSPH6A, SLC66A2, MTX3, SLX4IP, ISY1, UNC79, UPF3A, IRAK2, SIGLEC5, ARFIP1, OR6K2, TMEM44, PDE4A, ANKRD36, NPAS3, CREBRF, C4B, PAPSS2, RAB33B, TPRA1, KRTAP10-5, ADAD2, PRKAB1, CSTA, PRSS33, INPP4A, TNNI2, CHAT, ZNF692, THSD4, RABEP2, OAS1, GAREM2, MBD6, NGLY1, FGD3, RPL13A, PAFAH1B2, LYZL4, PATE3, MYH11, PRH2, RFC3, AQP1, TFAP2A, DCN, PRAMEF5, ENDOV, SLC6A15, SRPX, KANK1, TMEM120A, INSC, TAL2, ASB10, ADD1, NEUROG3, ANTXR1, MAGEA9B, INS-IGF2, STXBP1, DKK1, DNMT3A, LMTK1, OTUD4, SUV39H2, SDHC, PPARD, MVB12B, CDC14B, KRTAP5-7, ABLIM3, GOLGA6B, LCE2A, CLMN, MUC7, CRYBG2, KAT2B, SAXO4, GRIA1, POM121L2, PITX2, PM20D1, DMP1, RUFY3, NRXN2, SIGIRR, NIBAN2, SLC52A3, STIP1, TRAFD1, RASSF10, CPN1, SEPTIN4, RUNX1T1, KRTAP6-1

Column: aging-11-101823-s007.xlsx-up_Young-Unnamed_8
Caption: many significantly different mRNAs with both age and poverty in white males (Figure 4A,B; **Supplementary Table 6**)
Genes (1251): FAM50A, SARNP, NRSN2, CSF3R, RNF113A, ZNF843, DRAP1, ZFAND2A, KIAA1586, POLR2I, SLC24A4, TBXAS1, CDK13, LILRB1, ZNF683, ARMCX5, DES, HSPA14, ACAP1, RAC2, LSM14A, CWC27, UBN1, GLS2, MDFIC, AKIRIN2, SLC26A11, RBM4B, GNLY, CTSW, OR2B6, USP10, UBE2V1, COTL1, TMEM230, SYNGR1, BTNL9, RPAP2, ACTL10, PIGF, SNRPD2, IRF7, PIEZO2, H4C11, GABRA1, PPIP5K1, CIAO2A, RBMS3, KRTAP19-2, WDR4, ANKRD37, CLDN15, MRPS18C, NAPRT, U2AF1, CCDC167, ATAT1, SRSF11, CNKSR3, TMEM14B, VDAC3, CCDC34, SHTN1, AMZ2, L3HYPDH, PIAS2, HOXA10, PTRHD1, SLC23A3, LMNB2, HOOK3, SEZ6L2, RABGGTB, ANKRD9, TUBG1, LXN, TPM2, MAPKAPK2, ASF1A, KCNV2, PGA3, HCK, COA5, ZNF501, AVPR1A, PEDS1-UBE2V1, CRISP1, NKAIN1, SMIM1, ZNF92, CRIP1, BZW1, PHYKPL, NACA, PGC, HLA-E, SPTLC2, PTPRJ, TNRC6B, PLGRKT, MON1B, GTF2H5, DAD1, CCDC157, SUOX, UBXN6, OXA1L, NOSIP, ARL5A, PCBP2, CCDC180, NSA2, UTS2, SLC14A1, MOGS, XCL2, PHEX, KDELR2, SYS1, CD79B, PLBD1, NAA10, C15orf61, ATF7, UQCC6, SRP19, MCTS1, UBE2K, CTLA4, ABTB1, GOPC, MAGOHB, ZNF789, MTMR11, NACA2, UBA1, ERCC2, DLG5, PNKD, TRIM33, CLEC10A, DPP4, ACSM3, HNRNPA3, ALDH1A1, EBP, GPS2, H4C3, ARG1, COMMD9, TTYH3, HAPSTR1, NIBAN3, FAM133B, MAPK14, PHOSPHO1, EIF4B, EPSTI1, PLAAT3, EVPL, CASP6, NDUFB3, BORA, DENR, FNBP1, EQTN, SLC12A8, IDH3G, USP7, HAX1, ANO4, SIVA1, CRY1, CD72, TRAF1, MED21, SIRPG, RNF166, KCNK2, NIT2, MT1A, NTN4, ALDOB, HMGN3, SIAH1, TMED5, IMPDH1, MICAL3, S100A10, IFTAP, ZCRB1, RNF141, GIT2, SNAP23, CHST2, NDUFA2, NR2C2AP, G0S2, GCDH, DEF8, ARMCX3, ISCU, CAPNS1, DTNBP1, THOC6, ITGB1BP1, TPSD1, PLCL2, ANKS1B, COQ2, BZW2, SRRM1, TRIM71, PRKAR1B, ZCCHC10, ZNF510, PWP1, ARRDC1, CYB5A, RGPD4, SLCO3A1, DDTL, KIR2DL3, TSPAN15, IL32, RPL3, LAMP2, SLFN5, PDCD6IP, NDUFV1, SULF2, NDUFS5, ANKHD1, BCL2A1, TMEM60, PSPC1, TSPO, ANKHD1-EIF4EBP3, CACNA1D, PDCD7, GK, NCKAP1L, ABHD17C, TAOK1, UBA52, H4C16, GAGE2D, KLK3, GLOD5, EPM2AIP1, NUCB2, SMYD2, WIPI2, ABCF2, SFI1, RBM26, HBB, IFI30, CWC25, NR6A1, HACD1, P2RY2, EIF1AY, COX6B1, H2AZ2, FAM162A, H3C12, RPL10A, HERC4, MTMR3, AFTPH, PRDX6, NAAA, CTC1, HSPB7, STK17B, HSD17B10, CUL4A, HDAC8, LRRC37A2, KLF8, UBE2A, GABARAPL2, BCCIP, PSMB6, TMOD2, LAMTOR2, GIMAP8, PHF19, N4BP2L1, CYLD, XAGE1A, EDF1, CLEC2D, NOP14, RNF130, ZNF208, KCP, RHOU, PCNA, HOXD11, HAUS2, SAMD3, EIF3E, CHIC2, BCAR1, SULT4A1, PRR21, RPL10, S100A4, SPOCK2, EFCAB11, DDX24, NRG3, ACKR3, C11orf24, ELOVL3, GP6, CCNL2, ZNF394, DOK3, MSRA, ADO, WLS, UTY, ADD2, NOL4L, CELA1, PIP4P1, OPN4, LGALS7B, DEFB123, TSTD1, NDUFS2, AIF1, LCE2B, PYCARD, MPPE1, ZNF200, BUB3, DGUOK, JAKMIP1, OMP, RPL23A, TYSND1, RPS16, C1QB, LDOC1, AAMDC, DDX59, MRPL55, ZNF317, SRSF10, CBX3, UQCR11, PTPN6, MYL11, KLRG1, SREK1IP1, LRRFIP1, MYBBP1A, PEX16, CENPW, CTU2, IL1B, DDIAS, SNN, CKLF, KCNJ4, AP1S2, RUNX1, ZNF362, SERBP1, ARID3B, ZMYM5, GLG1, PGP, NDUFA7, C11orf58, MCUB, DENND2A, PACS2, MEGF9, TBC1D19, TNS4, SCO2, RUNX2, H4C5, RBM7, NR1I3, PITPNA, TBX5, JPT1, GNG5, RAB5C, MYCN, EAF2, TM7SF3, CCND1, NAXE, INSIG1, KCNB2, NF2, MBD1, CSHL1, CNPPD1, GNB1, GRTP1, USF3, PRDX2, NEMP2, LAG3, LSM10, HIGD1B, TRPT1, OR1A1, MTMR1, CRKL, POLR3C, PARN, NSUN5, MYLK2, HAPLN2, TIMP2, FASTKD5, DYNLL1, COPS4, MAGT1, RPL39, FBXL15, ASPRV1, NHLRC1, IFT27, FARP2, RNF8, S100A8, RBBP6, MAGEF1, GGNBP2, PRELID1, TMEM238, CAPRIN1, ETNK1, ARIH2, MAPKAPK5, SUMO1, STAT5B, DYNLT2B, MRTO4, MR1, HCAR2, YKT6, NDUFS7, RPP14, UAP1, ENG, KLF6, ERCC1, AMY1A, SLC71A2, RWDD1, ZNF254, DUSP22, DYNC2I1, CIRBP, MRPL11, LRTOMT, ZNF439, HPS1, SNU13, CLIC2, HDAC5, AP1M1, FRMD5, SFN, IDS, BCL7C, OSTF1, POLL, LY6G5B, NQO2, NT5C3A, TSSK4, RGPD5, PDAP1, ECI1, RBBP4, TIGD5, NMB, MAF, TXNDC9, SUSD4, CLTA, DMAC2L, ATE1, NDUFB7, ZSWIM7, COX8A, RIPOR2, TADA2A, HLA-DQB1, STX4, ADAMTS3, NDUFAF5, TMOD3, TPGS1, COX11, TCAF2, IREB2, VPS9D1, CD163, PLAAT1, RESF1, BRI3, ARID1A, CSNK1A1L, GNRH2, VCF2, HPGD, SLC44A1, APOBEC3F, REV1, NCF4, KATNA1, UBC, FURIN, SLC24A2, HIGD2A, IRAK4, AZI2, TNFSF12-TNFSF13, ATP6V1D, SGCE, EIF3G, APRT, PLPP5, ARHGAP45, SLC29A3, MRGPRG, PSG6, METTL17, CSF2RA, ZNF83, TNFSF4, NIPBL, SAP30L, ISG15, HECA, SCD, RAB34, VCF1, TMA7, REEP5, GNG11, KCNIP2, TIMP1, CYB561D1, ADGRF3, IGSF6, TOB2, ACYP2, ZNF440, GPCPD1, RNF44, PLEKHA3, CDY2B, ORC3, CARD16, ARCN1, NDUFAF2, IL5RA, WDR45, USE1, CD37, TNFSF10, SOWAHC, SMIM8, PREPL, SELENOS, ZFP36, NKG7, ATG3, AIFM3, ADGRG7, HLA-DRB1, NUDC, CD53, UCN, ACBD5, USP1, DTWD1, SLC25A36, RPAIN, CD74, COLEC12, OAS1, MCM6, BID, HYI, NAE1, SENP7, RMC1, PCDH11X, LEPROTL1, POLR1C, ATP8B2, CEP15, DYNC2LI1, S100A13, SNX20, SMDT1, DNAI4, NDUFB10, PRDX1, COMMD3, CHPT1, NME2, CAST, NBN, LTC4S, FAM217B, GNAI1, OTUD1, NRP1, FOXD2, STAT4, RASGRP2, HERPUD1, CNTN2, UQCRC2, UTP23, TARBP2, ZNF384, PPP1R16A, GGTLC2, TXNDC2, SLCO4A1, ALDH1A3, POLR1D, ACSL4, JUN, METTL3, DUSP7, RXRA, PDCD2, TPRKB, SLC25A6, CNPY2, KRTAP10-1, NLRP6, BUD31, TPI1, MPHOSPH8, NAA25, SLC16A5, CPVL, OAZ1, CYFIP2, PANK1, DNPEP, CPB2, FANCA, POGZ, RO60, MGST2, RPLP1, C8G, NME7, LILRB5, CARS1, H1-2, LCN1, ZNF12, PNO1, TCEAL8, PSMD8, ZNF140, ERVFRD-1, MRPL49, KLHL7, DUSP16, HSPA8, BCKDK, NMRK1, DRC2, SETD9, DPH3, ARPC1B, ARID4A, MMAB, DCAF6, STMP1, TAF9, EXOSC1, CTSC, GPRIN1, MRPL13, C20orf144, USP12, SH3BGRL3, NFU1, SPCS3, UFD1, FARS2, FAS, GRHL1, CTDNEP1, DNAJC4, EIF4A2, VTI1A, ASAH1, LACTB, GOLGA5, KLRC1, ABCF1, SYTL2, FOXJ3, ZNF430, PADI1, CD63, CUTC, ZNF24, SFXN4, LIMS2, ERAP1, GPRC5D, HNRNPD, MED8, MLNR, GSTK1, PUDP, SLC46A3, PPIAL4A, ELF1, CAPZB, PFDN2, RXFP3, PIWIL1, NDUFV3, PSMB4, PDCD6, NME1, BOLA3, GSTM2, RPS14, CSNK1D, NCR3, UBE2D2, SKA2, PIGL, FNDC1, TTLL4, MCM5, NENF, GTPBP1, BHLHA15, LAMC3, GSTM4, RHD, METTL5, PML, KBTBD2, NCOA1, FGD4, SUN1, SOD1, FKBP6, PLEKHG2, NBEAL1, NDUFB5, PACS1, RHOB, NUP153, ATP11C, DERA, SVIP, LDLRAD4, KIZ, PHPT1, UBFD1, TAGAP, VGF, MAPKAPK3, S100A12, MRPS28, ZNF626, ITGB3BP, NPB, MAP2K2, MRPS11, XPOT, DLL1, PRAMEF17, TFB1M, TMEM256, TCEAL9, ARL6IP1, CXCR3, ERH, ATRAID, COA3, ATP5PO, PDS5A, AKR1B1, BRME1, DOCK11, BLTP3B, DNAJC15, BAG1, TXN, BAP1, NDUFA13, GNGT2, COX7C, SPAG8, DGCR8, CRLF3, ROPN1L, PHF10, RORA, BPNT1, WNT6, CAMKK2, FAU, SLC23A1, KIAA2013, FDX1, PGA4, BAD, CD58, BTN3A2, LCE1C, MAP4K5, AMIGO3, SKIC2, MINDY1, ZNF138, PPP1R7, C14orf93, NPM1, ABHD12, OLA1, SLC35B1, PFDN5, UQCR10, PPA2, GMPS, EIF4EBP2, RGS2, SGO2, TCTN1, MMADHC, CMC2, CFAP44, GAGE12C, MCTP1, EIF4E2, FAAP20, ZNF419, CYTH2, CRYM, TADA3, THBS4, TATDN2, NFKB1, RNF149, SLC6A8, UPF2, PHACTR1, ZNRF2, XRCC5, LY96, RGCC, NUP37, TSFM, BET1, TRIM32, H2AC19, NSMCE1, HSD3B7, TMEM106C, SNRPE, SHISA8, FAM216A, TPM1, PILRA, MAST4, PTPMT1, HAUS1, ZUP1, CST7, IL1RN, CCL3L3, DGKA, ATP6V1E1, ZAP70, PRAME, NKAPD1, RAB4A, TXN2, PABIR2, ZNF676, NDEL1, CDKN1C, SGO1, PTGR1, MZT1, PAIP2, RBX1, NAA38, CALCOCO1, TOMM5, ADSL, MT3, RPS27L, RBIS, UBAP1L, H4C12, RPL36, GNAS, STXBP3, CLEC2B, DUSP28, TATDN3, DPY30, CDC42BPG, EID3, DDX60L, BLZF1, MAP3K4, CDC123, VIM, GTF3A, DDX42, CENPK, SNCA, TMEM192, RPS6KA5, TUBA8, CFLAR, TMEM147, TCAF1, RAP1GDS1, PRXL2C, POLR2B, SLC25A35, BTG2, ZNF780B, PSMD2, MYB, IKZF1, LSM5, CEBPG, PLAUR, EXOC1, GDAP2, PSMG1, MICOS10, KCNE3, SUPT20H, TNNC1, TRIM17, PRDX5, HNRNPC, OCIAD2, OR1B1, FBXO25, HUS1, GALR3, IFFO2, NDUFA8, C1QL4, RBMX2, CLEC4E, PCOLCE, ACD, PRKD3, VWA8, ZNF253, DYNC2I2, CST3, LILRA5, CLEC4D, PRLHR, ERLIN1, EIF4E3, CHCHD7, FSCN2, SAMD5, PSMB3, KLC1, COMMD5, TGOLN2, ZNF747, NRDE2, CD164, TBC1D30, SDHAF4, MOB1A, CCL3L1, NPC2, BEX5, OSTC, AMT, LYRM4, NFKBIZ, LAPTM4A, ATP2C1, DPH2, ETHE1, SVBP, ITGA2, DCPS, TMEM231, KCNK7, DIP2A, SRSF7, POLR1F, ZNF267, P2RY10, ANGPTL7, ERGIC3, RYBP, UXT, ZNF675, NBPF10, SEC14L2, NIT1, HIBCH, COPE, ZNF385A, TTYH2, PYHIN1, CASP10, LYRM1, CDK7, LARP4, CHCHD5, TMEM178A, GON4L, RHOH, PINLYP, FAM229B, AMIGO2, CIRSR, RPL34, SEPTIN12, UBE2R2, CLEC7A, ZNF732, SELENOK, PLAC8, IL16, STAT1, LILRB3, CBR1, ALKBH3, JMJD4, SOD2, TMLHE, ZNF679, OMA1, MPC2, CLN8, WDR62, CCRL2, NDUFB2, PCED1B, INPPL1, NOAZFP, PSME1, SEC14L1, ANAPC7, LIN7A, LEAP2, GLIPR2, RAB11A, CSNK2B, PEX10, C19orf44, COBL, CRB3, ZSCAN2, GLA, ZNF195, ZNF85, TBC1D2B, PAGE2B, LYNX1, VWA5B1, TOMM6, PUF60, AGFG1, OST4, LUC7L, ABRACL, CCR7, MAX, TKTL1, REEP3, PPIL3, TFDP2, PPP4R2, C19orf33, RPL41, WIPF1, CASTOR1, TMEM268, KCNG3, PLCG2, ARL6IP4, RBM41, LGALS1, STRA6, FAM185A, SCNM1, PPP2R2D, GABPB1, CLIC1, SEPTIN10, CIB1, MRE11, COX5A, PDE6C, TALDO1, BTG1, PTPRS, CDS2, PPIB, TSR3, RUFY1, SP110, TSPYL5, NUDT16, ATL2, PPBP, PPP3R1, AXL, PDK3, UAP1L1, MKNK1, CXXC5, CNST, MS4A7, PRP4K, ARMC10, RNASEH2A, MRPL54, GSK3B, SNAP47, MNAT1, TIMM21, NMI, CXCR4, ANAPC11, ARHGEF9, MOSPD3, RCOR3, CHMP5, OGG1, CHMP3, CDK10, RPL8, SUGP2, PECAM1, RSBN1, MEF2D, DNAJC3, MEIS3, PAF1, ZNF107, MS4A14, IRF2BP1, AHCYL2, HAS1, CLIC3, PTPRC, RPL21, EMILIN1, GSTO1, LGALS3, KRTCAP3, BBIP1, RP9, FGFBP2, ING4, TBCB, VRK1, VGLL2, CD8B, MFF, BACC1, UBE2NL, HCST, RNASEH1, UBXN2B, LST1, CASP1, PHF20L1, RNASE2, SF3B6, RPL35, PMPCA, STX8, TLR5, CENPN, ARHGAP15, ATP5PF, MAP4K4, IDH3B, SSBP1, SLC34A2, ZSCAN18, FKBP1A, HCAR3, CD48, PPP2R3C, SRRM5, DYNLT3, EID2B, EIF1, CTSL, LRRC8D, EIF2B3, PPFIA2, PPP2R5C, FANCD2, MRPL21, ZRANB2, PDXK, RSRP1, HSD11B1L, HAUS3, ZNF346, DEK, ZNF511, NEU1, PRAM1, SEC61B, KRT75, ZNF467, TNFSF13, NUDT22, ALG13, UBE2T, NAA20, RGPD2, HSCB, PHF14, SDHC, RIC3

Column: aging-11-101823-s008.xlsx-Sheet1-Unnamed_8
Caption: mRNAs with both age and poverty in white males (Figure 4A,B; Supplementary Table 6, **Supplementary Table 7**)
Genes (732): TSPAN33, SLC16A2, MR1, ATG16L1, ZNF704, GDNF, DCTN4, KIAA1217, LIMCH1, IKBKE, ESS2, CYBC1, SRRT, SPOCD1, LILRB5, GALNT8, KRT36, CAMK2A, PLCD3, ZNF319, FUBP3, KRTAP9-9, STMN3, SCAMP4, AGAP3, SEMA7A, CMTM4, KLK12, C1QL2, IFT27, MTARC1, YIF1B, PUS1, AQP1, GFRA2, RPL14, TCF20, WNT5A, CAV1, ZNF708, TNNT1, KPNA6, WT1, ADAM15, LY6G5C, GSPT1, PNPLA1, SMCO4, ASCL4, SNX1, BICRAL, ADD1, SF1, AKR7A2, RAPGEF6, LMBR1L, TEK, TNFRSF18, SLC9B1, ARPC2, IGFL2, KRTAP6-3, TSC22D3, PPFIA4, TMEM143, STXBP1, UPF3A, UBE2H, PPARD, STKLD1, ACAN, ADGRG2, NODAL, MGAT4B, MS4A12, TTC27, TP53TG3B, PTPRA, KANK1, SLC27A3, TNFSF14, EIF6, FAHD2B, HIRIP3, TCERG1, KCNK16, ARHGEF7, TBX5, TRPV6, ARHGAP12, CRYGD, RIMS2, ANKRD36, GABRB3, SLX4IP, MBD3L1, CYP2W1, PLCH2, ALDH3A2, ADAD2, SMO, DNTTIP1, CLMN, DERL2, FUT3, IGFBP7, NDE1, ATG9A, VAV3, CFAP70, ANK1, PPP1R13L, MC5R, CCDC27, AFG1L, NFE2L2, ABLIM3, EPS15, SLC24A5, ELN, SLC66A2, CCDC166, NFIB, KRTAP4-12, TSPAN2, PDE4B, VPS37A, BCL9L, RBM24, SDF2L1, WWC2, NICN1, IL6R, SYNGAP1, KRTAP19-1, TNF, DDR1, RD3, BARHL1, SMR3B, SNAPC4, ZNF276, SIX4, CHRNE, ZNF160, SRPK3, HOGA1, CTRB1, ESM1, NDOR1, SLC34A1, KRTAP5-10, NFASC, ASB10, ARF4, LINGO3, KDM6B, ATP13A2, ZNF442, DMKN, KRT71, VEGFB, ZGPAT, SULT2B1, CXCR4, OR14C36, HECW1, TOP3B, SYPL1, MISP, ASIC3, PGD, PIK3CD, C4B, ZFTRAF1, EML2, LGALS4, RABL2B, SSBP3, CPN1, SPECC1, PAX8, FCHSD1, RMND1, ANXA8, FERMT1, PCYOX1L, LYPD1, FAM227B, MAGEC1, TREML4, LRR1, VIL1, EIF2B4, TRAFD1, SYNPO, GLIS1, ZNF579, FKBPL, RUSC1, HSD11B1, MRGPRE, RFC3, INF2, GABBR1, ETS1, CSMD2, CCDC120, CAMSAP3, NFATC4, BRD9, LRRC75A, OR2F2, PRAMEF13, CABLES1, RREB1, VIRMA, UXT, SIGIRR, SIGLEC5, SLAMF8, MYOG, DYRK3, GPR88, SIX1, ZNF75D, GTPBP3, ZNF367, KIAA1328, CPZ, PLOD3, CNOT11, RBP3, MYCT1, TSPY3, LMLN, GOLGA6L4, PRKCSH, SLC25A39, ACER2, MATR3, SH3KBP1, IL1RAP, RNF146, KRTAP4-9, TROAP, SSX2, VWA5B2, CSTA, NECTIN4, ZSCAN30, CFL2, PPP1R1A, SORBS3, MUC4, ACOXL, CFAP36, HPDL, CLDN9, SCNN1A, RIPPLY3, SPN, KLK11, NOMO3, ADCY6, DEDD2, LIX1, C19orf81, RANBP3, GRIA1, PUDP, HTR3E, PIGQ, RELN, MGAT5B, DAP, RUNX3, SCN3A, FGF8, TNNT3, FTMT, BAG6, KBTBD13, ZBTB22, ADGRA2, FAM181B, HUS1B, SYN1, RPL13A, UBA3, HEATR9, VSIG4, HOPX, UBA5, ATP5MC2, GPM6B, NELL1, PCGF2, PRKCZ, SLCO1A2, C8orf74, CXCL14, TNS2, TEPSIN, PCDHA10, ADAM17, PDE9A, DERL3, UQCRC1, GRIN2B, FHIP1A, TGFB1I1, PLPP1, PAFAH1B2, ALOX15B, MICALL1, CBFA2T2, IL25, NCR2, SLC39A6, FCAR, KRTAP9-4, TNNI2, CIZ1, MMEL1, C9orf78, DEFB128, KRTAP5-2, CCDC121, HECTD2, SAXO4, EFNA5, TMEM236, PIGZ, LIMS2, SIRT5, PDP1, OR4D11, MYO1A, OR2B2, RAPGEF1, ATP6V0A1, MON1A, PKNOX1, TMEM201, NPAP1, CMTM3, RAB37, IHH, LLGL2, SCRN1, MEMO1, RUNX2, NKX2-1, PRSS8, PHLPP1, CTSE, PRDM11, ZNF266, TLR3, CSNK2A1, CR1, RECQL5, GP1BA, POLR2G, CTNND1, NABP2, MAPT, NEDD4L, MOV10L1, MACROH2A2, SLC18A3, DCTN1, ADGRG6, TMEM151B, RASSF10, OTOP2, FES, DCN, DPYSL3, SIRPB1, TRIM47, CYP27A1, MIIP, C21orf58, SERPINB5, LRRC27, SH2D6, SC5D, SH2D3C, RASSF1, KRTAP10-8, CT45A6, PCDHGA2, TEX15, PCDHGA5, CLEC3B, RPGRIP1L, PPA2, PAK6, IFNL1, AGPAT2, PDCD4, WDR20, PDIA6, TMEM134, RARA, CCR8, ZFTA, OSGEPL1, EML3, SCP2, NRXN2, MORF4L1, DCLRE1B, ATP1A4, ARHGAP20, KCTD9, MEN1, ATP7A, LNPEP, PARP6, TRPV3, CD276, PARL, POU5F1, CD1E, CLCN7, DNAJC14, JRKL, SLC37A4, STIP1, GNB4, VASN, LRRC4, SNCAIP, CUTA, CFHR1, IFIT3, OR6K2, CIART, OR2T1, CRY2, IL7R, EMP1, MUC7, TFDP1, NOL3, DKK1, PATE3, CAMTA2, SLC35G3, CEACAM20, TPD52L2, HOXC4, PSG2, FAM86B1, SPATA31G1, S100A2, UVRAG, ETS2, NEU4, NPY, KRT5, BCL2L10, TGFB2, UBB, SAE1, TCP11, ACTG1, TPD52L1, KIF21B, RALGPS1, TICAM1, FOLH1, FBXO7, SPARC, GRIK2, KRT6B, FAM43A, GPR137, TARM1, WRNIP1, SLC20A2, HEATR4, DSN1, CPSF1, PEX19, IRAK2, RAB34, RNF40, HEPN1, TMEFF1, ODAPH, ZDHHC8, CAPN14, HPCAL1, IP6K2, TCF7, CDK20, ADAMTSL5, KCTD2, ISY1, PAPPA2, NOS1AP, JMJD6, CDKN2A, IL31RA, KLHL15, MYO7A, SORBS1, TRIM7, NR1I3, CARHSP1, PRRT4, PSMB11, PCDHGA11, NANOS1, RUFY3, PML, TRIOBP, DPP10, KRT18, FIP1L1, CNN2, ATP10B, GLO1, ENO3, LTK, HAAO, FAXDC2, ZNF692, PARP16, BTF3L4, ZNF619, CACNB4, DOHH, GFM1, MFAP2, UBAP2L, PVRIG, CACNA1G, GABRD, IL17C, RSRC1, MT1H, PSMD12, MICAL2, CD300LG, LHX1, MYH11, RPH3AL, GIGYF2, LDLRAD4, PALM3, RAPGEF4, PNPLA5, SH3BGR, TBL1Y, DENND1A, ENSA, CLDN4, MPEG1, PRKACA, NAF1, GOLGA6B, ASGR1, SPCS1, PRKAR1A, PPP4R3B, PRDM7, DVL2, GOLGA6L10, CLDN1, IGFBP3, DUSP26, KCNMB2, ABLIM1, ATP1B3, HOXB6, SHOX, DEFB113, IL17A, APOF, UBE2E3, FN1, CABYR, CALM1, OR8B3, INS-IGF2, INPP4A, ENTREP3, SLC6A17, SOCS7, POM121L12, ELMOD1, EGR4, TPRA1, SLC13A2, TLCD5, HEPACAM2, HOXB2, FARP1, CT45A1, LENG9, TMEM17, BLNK, ERMP1, SPPL3, CCDC61, GSX2, CNBD2, FOSB, FAM3C, PLEKHA8, NTM, HS6ST2, IFITM1, TMEM52B, ATXN2, PRKAB2, CLCN2, USP34, ABTB3, TCF23, ABCC12, CACNA1A, TAGLN2, OR4K17, CERS2, ADGRA3, CDH23, RABEP2, PCDHA1, ST13, TSNARE1, C16orf89, ATP6V0E2, EN2, ABCC3, RP2, ZDHHC3, ANGPTL3, ACTB, STRA6, TMEM120A, KRTAP20-2, AIF1, RRAS2, RIMBP3C, PAQR6, ALG13, CCL14, H2AC6, PTF1A, MOB3B, MRPL18, SPRR4, CREBRF, RGL3, DDOST, SNX29, OSCAR, ANXA7, KLKB1, MYBL1, LCE1D, SH2D7, PHF21B, CDC14A, HRC, EIF3F, UNC119, GSG1, PPP4R1, RPS12, INTS11, PCBD1, FZD7, OLAH, CDC14B, SPINT2, MTX3, DTNB, ADGRE2, SPRR2F, CRYBG2, IMPG2, RHOBTB1, CAMK2B, PGAM1, WBP1L, MRGBP, SLC25A3, CMTM7, MT1G, BRAF, TMEM8B, PRICKLE4, CHI3L2, MICB, LGSN, TUBA1C, ARHGEF25, DUT, WWC1, FUT6, HLA-DOA, OR51G2, ST3GAL4, SHC1, FBXL14, DPH5, SPATA31E1, EPHA10, SYT4, MED24, MRPL39, MRPS31, FAM117A, MBD3L2, NANOG, PDPN, PITX2, MCOLN1, KLHL5, XPC, KRTAP2-4, RPL7A, SRPX, PHETA1, NMNAT3
